Source: Rummagene, which extracts columns of genes from supplementary tables. Genes are given as human symbols even where the study used another organism, and not in the table's order.

Genes (534): AAMP, AARS2, ACLY, AHCY, AHR, AIRIM, ALAD, ALAS1, ALG1, ANAPC2, ANAPC4, ANAPC5, AQR, ARCN1, ARGLU1, ATP1A1, ATP2A2, ATP2B1, ATP6V1A, ATRIP, ATXN7L3, AURKB, BAZ1B, BCL2, BCS1L, BIRC5, BRD4, BRF1, BUB1B, BUD31, C18orf21, CARS2, CCNA2, CCNK, CCT2, CCT3, CCT4, CCT5, CCT7, CDAN1, CDC123, CDC16, CDC25A, CDC37, CDC5L, CDC6, CDCA5, CDK10, CDK6, CDT1, CEBPA, CEBPZ, CENPA, CENPI, CENPM, CHAF1A, CHD1, CHD7, CHERP, CHMP2A, CIAO1, CINP, CKAP5, CLP1, CLTC, CNOT2, CNOT3, COPA, COPB1, COPB2, COPE, COPG1, COPS3, COPS6, COQ5, COQ6, COX10, COX4I1, CPOX, CPSF2, CPSF4, CPSF6, CSDE1, CSE1L, CSNK1A1, CSTF1, CSTF3, CTC1, CTCF, CTDP1, CTNNBL1, CTR9, CUL1, CUL3, DAD1, DAP3, DARS2, DAZAP1, DBR1, DDB1, DDX20, DDX21, DDX23, DDX28, DDX41, DDX46, DDX52, DDX6, DHODH, DHX15, DHX33, DIMT1, DIS3, DLST, DNA2, DNAAF10, DNAJA3, DNAJC11, DNTTIP2, DOHH, DOLK, DONSON, DPAGT1, DPH1, DPH2, DPH5, DSCC1, DTL, DTYMK, DYRK1A, E4F1, EARS2, EBNA1BP2, EEF2, EFTUD2, EIF2B1, EIF2B2, EIF2B3, EIF3B, EIF3D, EIF3I, EIF3M, EIF4A3, EIF5B, ELL, ELP5, ELP6, ENO1, EP300, ERCC2, ERCC3, ERCC4, EXOC1, EXOSC7, EXOSC8, FARS2, FARSA, FARSB, FBL, FBXO11, FECH, FERMT3, FIP1L1, FLAD1, FLI1, FPGS, GART, GBF1, GFI1, GFPT1, GINS3, GMPPB, GNL2, GNL3, GPN2, GPX4, GRPEL1, GRWD1, GTF2B, GTF2H4, GTF3C1, GTF3C3, GTF3C5, GUK1, HAUS3, HAUS5, HCFC1, HDAC3, HGS, HINFP, HMGCS1, HNRNPU, HSCB, HSPA9, HTATSF1, HYOU1, IARS2, IBA57, ICMT, IMP3, IMP4, ING5, INTS8, INTS9, IPO11, IRF2BP2, ISCU, ISG20L2, KANSL3, KAT8, KDM2A, KDSR, KIF11, KIF23, KPNB1, KTI12, LARS2, LIAS, LIN54, LONP1, LRR1, LSM7, LUC7L3, MAP2K1, MARS2, MASTL, MAX, MBTPS2, MCL1, MCM3, MCM7, MCMBP, MEAF6, MED11, MED12, MED16, MED17, MED19, MED23, MED25, MED26, MEN1, METTL16, METTL3, MFAP1, MIMS1, MIOS, MIPEP, MLX, MMS22L, MRPL11, MRPL13, MRPL20, MRPL28, MRPL37, MRPL4, MRPL9, MRPS14, MRPS15, MRPS23, MRPS24, MRPS35, MRTO4, MTCH2, MTHFD1, MTHFD1L, MTOR, MUS81, MVK, MYB, MYBBP1A, MYBL2, MYC, NAA25, NAPA, NCAPG2, NCAPH2, NCBP1, NDC80, NDOR1, NDUFA13, NFATC2IP, NFS1, NHLRC2, NLE1, NMT1, NOC4L, NOL10, NOL7, NOL9, NOM1, NOP16, NOP2, NOP56, NOP9, NRDE2, NRF1, NSF, NSMCE4A, NUBP1, NUDCD3, NUP133, NUP205, NUP43, NUP62, NUP88, NUP93, NVL, NXF1, OGT, ORC5, OSGEP, PABIR1, PAFAH1B1, PALB2, PAXBP1, PAXIP1, PCID2, PCNA, PDCD11, PDE4DIP, PDS5B, PDSS2, PELO, PELP1, PES1, PFAS, PFDN6, PGD, PGS1, PI4KB, PLK1, PMPCA, PMPCB, POLA2, POLD1, POLE2, POLG, POLR1A, POLR1B, POLR1C, POLR1E, POLR2A, POLR2B, POLR2E, POLR2I, POLR2L, POLR3A, POLR3C, POLR3F, POLR3H, POLRMT, POP5, PPAN, PPCDC, PPP1R35, PPP1R8, PPP4C, PPWD1, PRC1, PRMT1, PRPF19, PRPF31, PRPF38B, PRPF39, PRPF4, PRPF6, PSMA1, PSMA5, PSMA7, PSMB1, PSMB3, PSMB4, PSMD1, PSMD6, PSMG1, PSMG3, PTPN23, PTPN7, PWP2, RABGGTB, RABIF, RAD51C, RAD9A, RAE1, RBBP6, RBM25, RCC1, RFC1, RFC2, RFC5, RHOA, RINT1, RNASEH2B, RNF113A, RNF20, RNF40, RNGTT, RNPC3, ROMO1, RPA1, RPAP1, RPAP2, RPIA, RPL12, RPL18, RPL31, RPN2, RPS5, RPTOR, RPUSD4, RRM1, RRM2, RRS1, RUVBL1, SACM1L, SAE1, SAP130, SARS2, SCAP, SDHB, SEC16A, SENP6, SEPSECS, SF3A2, SF3B1, SF3B2, SF3B3, SF3B5, SFPQ, SFSWAP, SHMT2, SKIC8, SLC25A1, SLC38A2, SLU7, SMARCD2, SMC1A, SMC2, SMC3, SMC5, SNAPC2, SNIP1, SNRNP200, SNRNP70, SP1, SPI1, SRCAP, SRP72, SRPK1, SRRM1, SRRT, SRSF1, SRSF7, SSRP1, SSU72, STAG2, STK11, SUPT5H, SUPT6H, SURF6, SUZ12, SYMPK, SYS1, TAF1A, TAF1B, TAF6L, TARS2, TBCC, TBCE, TEN1, TEX10, THOC2, TICRR, TIMM22, TIMM44, TKT, TNPO3, TOP1, TOP2A, TPK1, TRAIP, TRAPPC1, TRAPPC5, TRAPPC8, TRMT6, TRMT61A, TRPM7, TRRAP, TSEN2, TSR1, TTC27, TUFM, TUT1, TXNL4A, U2AF2, UBA1, UBA2, UBTF, UMPS, UPF1, UPF2, UQCRC2, UROS, USB1, USP5, USP8, USPL1, UTP23, UTP6, UXT, VCP, VHL, VMA12, VPS28, VPS72, WDR3, WDR4, WDR43, WDR46, WDR7, WDR73, WDR74, WDR77, XPO1, XRN2, YARS2, YRDC, YY1, ZBTB11, ZC3H18, ZEB2, ZMAT2, ZRSR2
Column: 41375_2022_1513_MOESM2_ESM.xlsx-IPO11_Manuscript_Supllemental_T-genename
Caption: and CDK6 is a known regulator of LSC function and clonogenicity [30] (Supplemental Table **S1**)  Supplementary Table S1

Paper: PMC9061300
